Source: Rummagene, which extracts columns of genes from supplementary tables. Genes are given as human symbols even where the study used another organism, and not in the table's order.

Genes (10): ISG15, RIGI, SAMHD1, RSAD2, XAF1, USP18, UBE2L6, IFIH1, IFITM1, STAT2
Column: fimmu-14-1251067.nxml--Gene

Paper: PMC10699200
